Paper: PMC8040704 (part 2 of 2)
Source: Rummagene, which extracts columns of genes from supplementary tables. Genes are given as human symbols even where the study used another organism, and not in the table's order.

Column: jcav12p2673s2.xlsx-Down-regulated_genes_in_EBF1-Unnamed_5
Caption: Supplementary table 3  Click here for additional data file
Genes (654): ABCA12 ABCC12 ABCC4 ABHD2 ABRAXAS2 ACER3 ACOT4 ACTR3B ADAR ADCYAP1R1 ADGRA2 ADIPOR2 ADSS2 AGAP1 AHDC1 AHNAK AIDA AIFM3 AIRIM AKAP5 AKAP6 AKNA ALDH1L2 ALG10 ALMS1 AMMECR1 AMPD1 ANAPC1 ANKRD30B ANKRD40 AOC3 AP2B1 APOOL ARHGAP9 ARID3B ARL15 ARL17A ARRDC3 ARRDC4 ASXL2 ATG2B ATOH7 ATP6V0D2 ATP6V1E1 ATXN1L AUTS2 B3GALNT1 B4GALNT3 B4GALT5 B9D2 BAGE BAIAP2L2 BBS7 BCL10 BCL2L11 BEST2 BEX5 BIRC3 BLID BLTP3A BMAL2 BMPR2 BNIPL BTAF1 BTBD1 BTBD7 C10orf143 C22orf39 C2orf42 C2orf69 C3orf52 C5orf34 C6orf15 C7orf57 CALCRL CALHM5 CAMSAP2 CANX CAPRIN2 CAPZA2 CCDC121 CCDC142 CCDC15 CCDC169-SOHLH2 CCDC43 CCND1 CCNP CCSER2 CD28 CD86 CDC42EP3 CDC5L CDK17 CDK8 CDS1 CDYL CEP104 CEP55 CEP95 CFAP70 CFAP99 CHD4 CHIC1 CHRNA3 CIMIP2C CLBA1 CLOCK CLTC CNIH4 CNNM4 COBLL1 COL18A1 COPS4 COPS7A CPAP CPEB3 CPNE4 CRB3 CRK CRNN CRY1 CSDE1 CSGALNACT2 CSMD1 CSNK2A1 CSPP1 CSRNP2 CTBP2 CUL2 CUL3 CXCL16 CYLD DDI2 DDX50 DDX6 DESI2 DGKE DHFR DHX15 DIS3L DMBT1 DMRTA1 DMTF1 DNAAF10 DNAAF2 DNAJB6 DNER DNM1L DRICH1 DTHD1 DUSP8 DYNC1LI2 E2F3 E2F7 ECM1 ECPAS EFCAB10 EFEMP1 EGF ELF1 ELL2 ELP2 EME2 ENPEP ENPP2 ENPP4 EPC2 EPSTI1 ERC1 ERICH3 ERICH5 ERLIN1 ESF1 EXOC5 F2RL2 FAAP24 FAM107B FAM110D FAM135A FAM13B FAM168B FAM217B FAM227A FANCM FBXO30 FBXO48 FBXW10B FCF1 FCGBP FGF19 FGFR2 FGR FOXO3B FRK FRRS1 FUBP3 FUT1 FUT9 FYTTD1 FZD8 G3BP2 GGH GIGYF1 GIGYF2 GIN1 GK GLRX3 GNA12 GNAT2 GNG11 GOLGA1 GOLGA6L10 GOLGA7B GON4L GPCPD1 GPR137B GPR75 GPR84 GPRIN2 GRPEL2 GXYLT1 GYG2 H2AC13 HACD2 HBS1L HDAC4 HDX HEATR5A HELQ HENMT1 HERPUD1 HIPK2 HIVEP1 HLA-DPA1 HLCS HPS5 HSD17B14 HTT ICE2 ID1 IFI16 IFI44 IFI6 IFIH1 IFIT3 IFNAR1 IGSF3 IL6 INAVA ING3 ING5 IQCF1 IQCH ISM1 ITGA10 ITGA7 ITGAM ITPRID2 ITSN2 JOSD1 KANK3 KAT6A KATNBL1 KCTD10 KCTD20 KCTD7 KCTD9 KDM6B KDM7A KEL KIAA1328 KLHL20 KLHL4 KLHL9 KMT5A KPNB1 KRTAP2-1 L3HYPDH LHFPL2 LHX9 LIAT1 LIN54 LNPEP LPCAT3 LRIG3 LRRC26 LRRC39 LRRC70 LRRFIP1 LRRN4 LTB4R LTB4R2 LZIC MACROD2 MADD MAFK MAGEA2B MAGEC1 MAML1 MAP2 MAPK1 MAPK6 MAPK8 MAPKAPK5 MARCHF5 MARVELD2 MDC1 MECP2 MED1 MED26 MEGF11 METTL16 MFN1 MGLL MIA2 MOB3B MORN3 MRAS MSANTD4 MT1M MTF1 MTFR1 MTMR1 MTMR12 MTMR9 MUC12 MUSK MYO5A MYOZ3 NAA25 NABP1 NANP NAT2 NAV3 NBPF9 NCCRP1 NCF2 NDP NEB NEURL2 NFATC2IP NFE2L2 NFYB NHSL1 NOS2 NPIPB9 NPTXR NR2C1 NRAS NRDE2 NSD3 NSF NSRP1 NUDT16 NUDT19 NUP205 NUP98 NXNL2 NYX OAS1 OBI1 OR2AG2 ORMDL1 OSBPL11 OSTM1 OTUD4 OTUD7B P4HA3 PACSIN1 PAFAH1B1 PAFAH1B2 PANK3 PARD3 PATL1 PAX9 PAXBP1 PCDH19 PCDHB10 PCDHGC5 PCF11 PCGF5 PCGF6 PCNT PDCD10 PDE4D PDE6A PDPK1 PDPR PDXK PDZD8 PEAK1 PGRMC1 PHF12 PHF8 PHKA1 PHLDB2 PI4K2A PICALM PIGA PIGL PIK3C2A PISD PKNOX2 PLA2G4E PLCE1 PLCL2 PLOD2 PLPPR2 PMS2 POLR3A POU3F2 PPARD PPFIA1 PPP1R13B PPP1R2 PPP3R1 PPP4R3A PRAM1 PRELID2 PRKAB2 PRPF18 PRPF39 PRRX1 PRXL2C PSME4 PTH1R PTPRCAP QRICH2 QSER1 RAB18 RAB23 RAB29 RAB3GAP1 RAB40AL RAD17 RAD23B RAD51B RAD54B RAI1 RAI14 RALB RALGAPB RANBP2 RAP1GAP2 RAP2C RAPH1 RASGRF2 RASSF6 RBBP9 RBM39 RC3H2 RCN3 REC8 RGPD6 RGS16 RGS2 RIPK2 RLF RND2 RNF2 RNF24 RNF6 RNGTT ROCK2 RPP14 RPS6KA5 RPS6KC1 RREB1 RRM1 RRN3 S100A5 SACS SAMD12 SAMD4A SAMD9 SAP30L SATB2 SAXO4 SBNO2 SCAF8 SCFD1 SCN4A SCYL2 SDC4 SEC16A SEC62 SEC63 SEMA6A SENP1 SERBP1 SERP1 SERPINE2 SFMBT1 SGPL1 SGTB SHC4 SHOC1 SIKE1 SIPA1L1 SLC22A3 SLC24A4 SLC25A30 SLC25A45 SLC31A1 SLC34A1 SLC35B3 SLC35D4 SLC37A1 SLC38A1 SLC38A2 SLC39A2 SLC39A6 SLC3A1 SLC41A2 SLIT3 SLK SMAD2 SMARCC1 SMC1A SMC1B SMIM13 SMIM8 SMURF1 SMYD2 SNX5 SNX6 SOS2 SOST SPPL2A SPTLC2 SPTY2D1 SRP72 SRRM1 SS18 ST3GAL6 STAC3 STAT1 STK38L STX6 STYK1 SUN3 SYT9 TACC2 TAS2R14 TAS2R50 TCF20 TENT2 TET2 TET3 TEX14 TEX9 TFCP2L1 TGFB1I1 TGOLN2 TLR3 TLR4 TMED5 TMEM243 TMEM70 TMEM87A TNFRSF4 TNPO1 TOR1AIP2 TP53BP2 TRAK2 TRAPPC8 TRIM44 TRIP11 TRIP12 TRMT44 TRPV3 TTC12 TTC14 TTLL5 TUBA4B TULP4 TXNRD1 UAP1 UBE2K UBE2Q2 UBE2Z UBE3A UBE3C UBE3D UBLCP1 UBQLN1 UBR1 UBXN2A UBXN2B UCHL1 UFM1 ULK1 UNC119B USP12 USP15 USP37 USP53 UTP14C UVSSA VASH2 VLDLR VMA21 WAPL WDR82 WNT2B WRN WTAP XIAP XPOT XPR1 YLPM1 ZBTB21 ZBTB7A ZC3H12C ZC3H14 ZC3H8 ZC3HAV1 ZDHHC23 ZFAT ZFP28 ZMYM5 ZNF10 ZNF107 ZNF12 ZNF140 ZNF189 ZNF233 ZNF254 ZNF281 ZNF317 ZNF354C ZNF419 ZNF445 ZNF470 ZNF484 ZNF562 ZNF564 ZNF569 ZNF573 ZNF609 ZNF619 ZNF624 ZNF625 ZNF629 ZNF708 ZNF75A ZNF785 ZNF844 ZNF846 ZNF853 ZNF90 ZRANB1 ZSCAN26 ZUP1

Column: jcav12p2673s2.xlsx-Up-regulated_genes_in_EBF1-Unnamed_0
Caption: Supplementary table 3  Click here for additional data file
Genes (471): AAMP ABCA7 ABHD14A ABT1 ACRBP ACTBL2 ACY1 ADCK2 ADGRE1 ADK AFAP1L1 AGFG2 AKR1A1 AKR1C3 ALKBH2 AMACR AMPD2 AMY1C ANGPT4 ANGPTL2 ANKAR ANKFN1 APBA2 APBA3 APOL3 AQP10 ARC ARF1 ARF5 ARL2 ARPC2 ARRB1 ASAH2B ASF1B ASPHD1 ATL1 ATP5MC1 ATP6AP1 AURKB B4GALT2 BABAM1 BABAM2 BAK1 BCL7C BEST1 BICC1 BLCAP BLOC1S3 BNIP1 BST1 BTBD2 BTC C12orf60 C14orf119 C15orf40 C19orf53 C19orf73 C1RL C3 C3orf70 C9orf152 C9orf43 CAMK1D CAMK2N2 CAND2 CAPN8 CAPNS1 CAPNS2 CARF CATSPERE CCDC116 CCDC92 CD177 CD74 CD81 CDCA3 CDCA4 CDIPT CDK2AP2 CDK5RAP3 CHI3L2 CHIC2 CHST1 CIB1 CISH CLDN9 CLN3 CLU CMTM3 CNBD2 CNGA4 CNTNAP3 COASY COL11A1 COL13A1 COLQ COMMD5 COPE COPS6 COQ8B CORO2A CORO7-PAM16 COX4I1 COX7A2L COXFA4L3 CPNE1 CRYAB CTSA CTSD CTSZ CYB561A3 CYC1 CYGB CZIB DAO DAW1 DCAF5 DENND2A DEXI DHRS2 DMAC2 DMKN DNAJC15 DNASE2 DNLZ DOK7 DPY19L2 DRAP1 DTX2 DYRK4 EBF1 ECSIT EDN2 EFHD2 ELAPOR1 ELOB ELOF1 ELP5 EMC4 EML5 EPOP ERCC8 ERGIC3 ERICH6 ESRP2 ESRRA EVA1A EXO5 EXOSC5 EZHIP FAH FAHD2A FAHD2B FAM124A FAM209A FAM222B FAM32A FARS2 FBXO24 FCHSD1 FGFRL1 FHL3 FILIP1 FIS1 FKBP2 FKBP8 FOXRED1 FOXRED2 G6PD GABRG1 GDPD3 GDPD5 GFER GFOD2 GIMAP2 GIT1 GLS2 GPSM3 GRHPR GRID2 GRK2 GRN GSTZ1 H2AZ1 H3C13 H4C8 HAL HDAC10 HDAC3 HDHD3 HFE HLA-B HLA-DMA HLA-DRA HMOX1 HPS1 HSD17B2 ICA1 IFI30 IFNL1 IFT57 IGSF9B INF2 INSL4 IRAG1 IRF5 JMJD7 JPT1 KCNV1 KDF1 KIF22 KLHDC1 KLK14 KLK8 KMO KPTN KRT7 KRT8 KRT83 KRT9 KRTCAP2 LAPTM5 LFNG LIN52 LINGO2 LIPT2 LLGL2 LOC728743 LRRTM4 LSMEM2 LTBR LY6D LY6E LYNX1 LYPD1 LYPLA2 MAF1 MAMSTR MAN1B1 MANBAL MAPK12 MCRS1 MDH2 MECR MED24 MEN1 MIB2 MINDY1 MKX MMP7 MMS19 MPP3 MRNIP MRPL14 MRPL51 MRPL53 MSANTD2 MTUS2 MUTYH MVB12A MYBPC3 MYH7B MYL5 MYL6 NAA38 NADSYN1 NAPRT NBPF3 NCAN NCBP2AS2 NDUFA9 NDUFB7 NDUFV1 NELFB NFKBIE NHERF2 NME4 NME6 NMRAL1 NOP10 NOTUM NPNT NRG1 NRGN NRIP3 NRM NSDHL NTF4 NUDT9 NUGGC NUMBL NUTM2F OBSCN OBSL1 OVCH2 OXSM P2RX6 PABPC3 PACS2 PAFAH1B3 PCDHB15 PCDHGB7 PDPN PDZD11 PEF1 PELI3 PEMT PFKFB4 PGGT1B PGLS PHF19 PIGY PIH1D1 PIP4P1 PKHD1 PLEKHO1 PLK1 PLPP2 POC1A POLR2J POMGNT1 POR POTEJ PPIE PPME1 PPP1R21 PPP4C PRDX2 PRICKLE4 PRMT2 PRODH PRPH PRPSAP1 PRR13 PSMB3 PSMB4 PSMB5 PSMB6 PTPN22 PTPRA PYGO2 PYURF QTGAL RAB3C RAB3IL1 RAB40B RAET1G RBAK-RBAKDN REP15 RFNG RHBDL1 RIBC2 RIMBP3 RNF187 RNF26 ROGDI RORC RPL10 RPL29 RPL7A RPLP0 RPP38 RPS19 RPUSD3 RTL8A RTL8B RUNX1T1 S100A16 S100P SAP30 SCGB1A1 SDS SEC61B SEMA4F SEPTIN6 SERPINF1 SEZ6L2 SGSM3 SH3BP1 SHH SIGLEC15 SIRPG SIRT2 SLC25A47 SLC25A6 SLC2A4 SLCO2A1 SLIT1 SMARCAL1 SMDT1 SMIM5 SNRPB SNRPD3 SNX15 SOBP SORBS3 SPAG8 SPATA20 SPEG SPMAP1 SRD5A1 SRD5A3 SSNA1 STX4 SYNGR2 SYT7 SYTL1 TACC3 TAGAP TATDN1 TBC1D10A TBC1D3F TBP TCN2 TECR TEX264 TFPT TIGD2 TLN2 TMEM106A TMEM141 TMEM165 TMEM205 TMEM208 TMEM255B TMEM266 TMEM54 TMEM86A TMUB1 TP73 TPRA1 TRIM7 TRMT61B TSNARE1 TSPAN18 TSPAN4 TSSK3 TST TTBK1 TUBA8 TWF2 TXNRD2 TYSND1 TZMP1 UBE2I UBXN11 UCN2 UNC45A UNC80 UQCRC1 UROD USP11 VPS11 WASHC3 WDR13 WNT4 YBX1 YIF1B YIPF3 ZBTB17 ZDHHC12 ZFTRAF1 ZG16B ZNF200 ZNF287 ZNF396 ZNF571 ZNF599 ZNF626 ZNF775 ZNF829

Column: jcav12p2673s2.xlsx-Up-regulated_genes_in_EBF1-Unnamed_5
Caption: Supplementary table 3  Click here for additional data file
Genes (472): AAMP ABCA7 ABHD14A ABT1 ACRBP ACTBL2 ACY1 ADCK2 ADGRE1 ADK AFAP1L1 AGFG2 AKR1A1 AKR1C3 ALKBH2 AMACR AMPD2 AMY1C ANGPT4 ANGPTL2 ANKAR ANKFN1 APBA2 APBA3 APOL3 AQP10 ARC ARF1 ARF5 ARL2 ARPC2 ARRB1 ASAH2B ASF1B ASPHD1 ATL1 ATP5MC1 ATP6AP1 AURKB B4GALT2 BABAM1 BABAM2 BAK1 BCL7C BEST1 BICC1 BLCAP BLOC1S3 BNIP1 BST1 BTBD2 BTC C12orf60 C14orf119 C15orf40 C19orf53 C19orf73 C1RL C3 C3orf70 C9orf152 C9orf43 CAMK1D CAMK2N2 CAND2 CAPN8 CAPNS1 CAPNS2 CARF CATSPERE CCDC116 CCDC92 CD177 CD74 CD81 CDCA3 CDCA4 CDIPT CDK2AP2 CDK5RAP3 CHI3L2 CHIC2 CHST1 CIB1 CISH CLDN9 CLN3 CLU CMTM3 CNBD2 CNGA4 CNTNAP3 COASY COL11A1 COL13A1 COLQ COMMD5 COPE COPS6 COQ8B CORO2A CORO7-PAM16 COX4I1 COX7A2L COXFA4L3 CPNE1 CRYAB CTSA CTSD CTSZ CYB561A3 CYC1 CYGB CZIB DAO DAW1 DCAF5 DENND2A DEXI DHRS2 DMAC2 DMKN DNAJC15 DNASE2 DNLZ DOK7 DPY19L2 DRAP1 DTX2 DYRK4 EBF1 ECSIT EDN2 EFHD2 ELAPOR1 ELOB ELOF1 ELP5 EMC4 EML5 EPOP ERCC8 ERGIC3 ERICH6 ESRP2 ESRRA EVA1A EXO5 EXOSC5 EZHIP FAH FAHD2A FAHD2B FAM124A FAM209A FAM222B FAM32A FARS2 FBXO24 FCHSD1 FGFRL1 FHL3 FILIP1 FIS1 FKBP2 FKBP8 FOXRED1 FOXRED2 G6PD GABRG1 GDPD3 GDPD5 GFER GFOD2 GIMAP2 GIT1 GLS2 GPSM3 GRHPR GRID2 GRK2 GRN GSTZ1 H2AZ1 H3C13 H4C8 HAL HDAC10 HDAC3 HDHD3 HFE HLA-B HLA-DMA HLA-DRA HMOX1 HPS1 HSD17B2 ICA1 ID1 IFI30 IFNL1 IFT57 IGSF9B INF2 INSL4 IRAG1 IRF5 JMJD7 JPT1 KCNV1 KDF1 KIF22 KLHDC1 KLK14 KLK8 KMO KPTN KRT7 KRT8 KRT83 KRT9 KRTCAP2 LAPTM5 LFNG LIN52 LINGO2 LIPT2 LLGL2 LOC728743 LRRTM4 LSMEM2 LTBR LY6D LY6E LYNX1 LYPD1 LYPLA2 MAF1 MAMSTR MAN1B1 MANBAL MAPK12 MCRS1 MDH2 MECR MED24 MEN1 MIB2 MINDY1 MKX MMP7 MMS19 MPP3 MRNIP MRPL14 MRPL51 MRPL53 MSANTD2 MTUS2 MUTYH MVB12A MYBPC3 MYH7B MYL5 MYL6 NAA38 NADSYN1 NAPRT NBPF3 NCAN NCBP2AS2 NDUFA9 NDUFB7 NDUFV1 NELFB NFKBIE NHERF2 NME4 NME6 NMRAL1 NOP10 NOTUM NPNT NRG1 NRGN NRIP3 NRM NSDHL NTF4 NUDT9 NUGGC NUMBL NUTM2F OBSCN OBSL1 OVCH2 OXSM P2RX6 PABPC3 PACS2 PAFAH1B3 PCDHB15 PCDHGB7 PDPN PDZD11 PEF1 PELI3 PEMT PFKFB4 PGGT1B PGLS PHF19 PIGY PIH1D1 PIP4P1 PKHD1 PLEKHO1 PLK1 PLPP2 POC1A POLR2J POMGNT1 POR POTEJ PPIE PPME1 PPP1R21 PPP4C PRDX2 PRICKLE4 PRMT2 PRODH PRPH PRPSAP1 PRR13 PSMB3 PSMB4 PSMB5 PSMB6 PTPN22 PTPRA PYGO2 PYURF QTGAL RAB3C RAB3IL1 RAB40B RAET1G RBAK-RBAKDN REP15 RFNG RHBDL1 RIBC2 RIMBP3 RNF187 RNF26 ROGDI RORC RPL10 RPL29 RPL7A RPLP0 RPP38 RPS19 RPUSD3 RTL8A RTL8B RUNX1T1 S100A16 S100P SAP30 SCGB1A1 SDS SEC61B SEMA4F SEPTIN6 SERPINF1 SEZ6L2 SGSM3 SH3BP1 SHH SIGLEC15 SIRPG SIRT2 SLC25A47 SLC25A6 SLC2A4 SLCO2A1 SLIT1 SMARCAL1 SMDT1 SMIM5 SNRPB SNRPD3 SNX15 SOBP SORBS3 SPAG8 SPATA20 SPEG SPMAP1 SRD5A1 SRD5A3 SSNA1 STX4 SYNGR2 SYT7 SYTL1 TACC3 TAGAP TATDN1 TBC1D10A TBC1D3F TBP TCN2 TECR TEX264 TFPT TIGD2 TLN2 TMEM106A TMEM141 TMEM165 TMEM205 TMEM208 TMEM255B TMEM266 TMEM54 TMEM86A TMUB1 TP73 TPRA1 TRIM7 TRMT61B TSNARE1 TSPAN18 TSPAN4 TSSK3 TST TTBK1 TUBA8 TWF2 TXNRD2 TYSND1 TZMP1 UBE2I UBXN11 UCN2 UNC45A UNC80 UQCRC1 UROD USP11 VPS11 WASHC3 WDR13 WNT4 YBX1 YIF1B YIPF3 ZBTB17 ZDHHC12 ZFTRAF1 ZG16B ZNF200 ZNF287 ZNF396 ZNF571 ZNF599 ZNF626 ZNF775 ZNF829
